Gene lists read by software from the paper's tables and supplementary files (Rummagene). Names were converted to human gene symbols, whatever the organism studied; row order is not kept.

Genes (1386): OR14C36, THBS1, PLEKHH2, PGLYRP2, CAV1, APC, PSMB4, FAS, MKS1, ZEB2, ARL4D, RXRB, MAPK1, XPO1, PLCZ1, AURKA, STAT1, RPS17, LYN, LMCD1, ATP6V0A2, OSBPL7, PYDC1, PAK3, TAX1BP1, GIT1, FSHB, TMEM115, ICA1, MALT1, MYO7A, GNRH1, PRKAB1, PLCB2, TMEM14C, CNR1, NR2E3, CCND2, KYNU, ZNF304, RNF34, MEFV, SPAST, NIT2, KIT, CPS1, LHX1, PPP1CA, FLRT3, EVX2, FTO, CCR9, STRADA, FAM20C, PODXL, METTL21A, EP300, LIN7B, IL12A, ATP11C, COXFA4, GGT5, TRIM4, CD109, MAX, DNAJC14, GAPDH, SYK, MEF2C, BPNT2, GPC6, CTSV, DNAJC6, RBP3, KRT73, ATP13A1, FBN2, PLA2G3, TENM1, TMX1, BNIP1, SLC22A6, SHOX2, HTRA2, FZD1, MAGI2, VPS4B, WNT2, GAS6, PSMD9, GORASP1, MSH6, SRC, FUZ, F11R, MZF1, SLIT3, SOX10, CDKN2A, HSPA9, AZU1, KDF1, ZDHHC21, CALCA, FZD7, RPL23A, CDC16, CRMP1, ADCY4, DEFA1, GREM1, CLRN1, HOXC11, IL13, LCK, COL5A1, SH2D1B, PTPRD, SPIDR, NR5A2, UNC5B, PARD3, XDH, ZC3H12A, PHEX, UBE2N, GLA, CST2, IL1B, SGCD, RAB17, SOAT2, NLGN1, IL2RA, PTH1R, PUM3, OR14J1, TRABD2A, POSTN, KCNA2, CREB1, AVPR1B, BICD1, FZD10, PLAC8, ARRB2, TP53, SSTR2, PFKFB3, HSD17B11, TRAPPC5, PIK3CG, MBD3L4, CDKN2B, SKIL, CCNE1, IFT54, HYAL2, KIF20B, IRAK2, SAMM50, PRRX1, GALR2, FPR1, PDGFRA, EPO, JUNB, PFKFB1, ZYX, RASA3, CLIP3, FOXP1, OVOL2, XBP1, PHF21B, USP3, CTSZ, MAPT, FBF1, CARM1, FER, DERL3, DARS2, PPP2R2A, GATA6, CEMIP, CRHR2, SLC26A8, CCNA1, NDUFB2, MBOAT4, RAN, AP2A1, RIT2, ROCK2, ST14, KIF1C, CACNG6, HOXB6, RIN3, CPLX3, STK40, GLIPR2, SLC38A1, TNNI3, MSH4, ALMS1, SUOX, DNAJA3, DNM1, FKBP8, CREM, GPLD1, TFAP4, ACTC1, FOXC2, S100A4, TUBG1, EIF5A2, MC1R, DMRTA2, PPARD, WNT10B, AP1S3, LSM14A, NF2, CHCHD6, CCN2, RBL2, ALDH1A3, YWHAZ, PRCP, GRB2, TK1, DAPK2, TOMM70, MIEF1, CENPP, KCNQ1, EXPH5, RECK, HMGCR, CCR2, TEX11, H1-2, RAP1A, PHPT1, ICAM1, RORA, GUCA1B, ITPKA, SNX16, GSPT2, BOC, SYT13, GNAT1, FGF10, PROP1, TRIM25, DLL1, ACER2, DAG1, PPP5C, RINL, SYNE1, ARHGEF2, NRG1, NBN, UVRAG, HDAC4, STX1A, ESPL1, PVR, H4C1, UBB, KIF5B, UBE2V1, DKK1, KDELR3, CD160, KNL1, CRHBP, KCTD11, CTF1, WRAP53, TRIM37, TNFSF9, PRPH2, ANXA5, CD4, AK4, DDIT4, PIGA, ACSL3, SOS1, SBDS, ATP6V0A1, POLR2M, IFNA5, MAT2B, COX5A, CHAF1B, PYCARD, KIF2A, SUN2, MIF, HSP90AB1, APOA1, PCK1, RUVBL2, CASP10, UPF3B, NUS1, COX6B1, KANK2, CLC, RFC2, PTPA, PARVA, NEFH, PNPLA2, GTSE1, PLA2G1B, IP6K2, TMOD2, ATP5ME, COX10, FZD2, ABCG2, SERPINB9, GNGT1, KDM4D, F5, TYW2, NKX2-1, B3GNT4, CENPC, HP1BP3, GATA2, UBE2V2, GLRA1, PDGFRB, RRM1, UBC, DBN1, RAF1, HLA-DQA1, FAT4, WHAMM, NLRC4, AXIN2, RPLP2, SPTA1, RBM38, EGFR, STAT6, LBR, RNPS1, DSTN, GATA1, CIART, KAT2A, TIMP3, VPS52, OLFM2, BEX3, MOS, SMARCE1, IKBKG, ABHD4, MAPK3, BRAT1, BDKRB2, MAPK8, PAX6, CCND1, ATM, DLD, ABL2, NUMBL, POLD1, IFNA21, SLC25A17, KDM4B, CD9, SLC25A1, H4C3, ITPR1, CENPA, H2AJ, SP100, CDKN2D, MTNR1B, NLRP12, SYT15, ANAPC2, PTPRZ1, GNG3, SOAT1, CCNH, APEX1, GTF2A1, NT5DC3, VNN1, METTL3, CPT1B, ALDOA, TBX1, SENP3, LOXL2, ERP29, KREMEN2, ANGPT1, IL21, FXR1, ABAT, ADORA2B, B9D1, FGF7, LYPLA1, STAT5A, RIPK2, JPH4, EMD, POLD3, NEU1, PTK7, NDUFB4, RANBP2, CIB1, PARP10, BMPR2, XIRP2, ADAMDEC1, PSME3, MAPK11, KCNQ3, BTRC, HRH1, HLA-DRB4, ACVR2B, SUZ12, KNG1, GK, UQCRC2, FOXO6, IL4, ERCC1, CYP1B1, PRODH, TAF8, MSH2, PDK4, KRT19, FMNL3, AHI1, SPHK2, GDF6, CFL2, CCR1, ALDH1A2, NDC80, P2RX2, NOS1AP, CD300A, CDC42, HLA-B, KCNJ5, NPC1, MTTP, CDC73, VAMP2, ACAP1, EBF4, PAK4, CXCL12, ONECUT2, ARFGEF1, UBE2B, MED4, FZD8, SULT1C2, ZDHHC8, TBC1D20, PRMT6, TENM2, TREH, DAD1, SAE1, SYNE4, PALMD, SPNS1, FEZ2, KIF13A, GSK3B, CC2D2A, COL4A6, PABPN1, SLC6A6, WNT7B, TAF1, SLC10A1, LSM1, FCN3, IFITM1, MAP3K10, APP, TPCN2, PPARA, PSMA5, PTPDC1, KIF3C, DHX34, FZD4, AK7, KCNJ16, NCKAP1, EMB, PM20D1, SF3B4, STIMATE, SLC28A2, PRKN, PSMB11, GNAS, BID, CDK5RAP3, ASAP1, MEGF8, ERI3, FLT1, CRYAB, MERTK, PHIP, CSF2, DCTN3, ATP4A, CDKN1A, HPN, CCNL1, CCNT1, FANCG, PDCD10, PADI2, MYH9, IFNGR2, TSPY10, BAG6, TUSC3, PRKCG, VAMP4, ARB2A, SETX, FABP1, MRPS34, CUBN, PAX2, MATK, SLC8A2, MYLK3, IL3, SPHK1, SFRP1, WNT9B, CAT, CRTC2, SNW1, HOOK2, SEMA5A, LFNG, ANK2, FBXO31, BCL2L11, MC3R, RPS6, RASD2, ENO3, LLGL2, COL3A1, DUSP3, SPIRE1, IL11, CDC42EP1, FDFT1, RAPGEF3, ESR1, LONP1, ITGA11, BAG5, PLVAP, NUP43, LMNA, SPTBN5, HRG, CHGB, FGF4, ISG15, PHRF1, MITF, P2RX4, PLA2G2C, HMOX1, U2AF2, TRMT13, KPLCE, HERC2, PIK3C3, MT3, HINT2, MGAT2, MAVS, JPH2, CXCL8, KRT37, NUP98, SMARCA4, FBXO9, ATP6V1C1, GTF2H1, C9, PDXDC1, CDKN3, PPP1CC, CD74, TSC2, PLXNA4, NCOR2, BAD, MLLT11, CNR2, ATOX1, GARNL3, KLRC4-KLRK1, MAGT1, SULT1A2, PARP1, IFT57, NAPSA, BABAM1, ANXA6, ASCL3, IL1R1, PLA2G4C, STBD1, UPB1, GSK3A, GRB7, SLC9A5, STRC, BANK1, ERBB2, SRF, USP8, CHAD, COL1A2, MYO3A, GJA1, PPM1A, SLC4A1, RNF166, JAML, ATG4B, OR5AR1, CTNNA2, UQCR11, EIF2D, FAM20B, RYR1, P2RY12, NRARP, CUL3, SIRT1, OR2M3, SIN3A, WLS, BIN1, ACSL1, ACTB, STAT3, LOC102724197, TWIST1, ST3GAL2, IL20RA, SHANK3, JMJD6, VAPB, DPP10, OPRM1, NUDT7, WDR19, CUL4A, ELANE, ESR2, ALOX15, HACD1, ACD, IFNG, KDR, MAGOH, GOSR1, FERMT1, MAP3K7, PIAS4, HAVCR2, RPL13A, CCL2, SRSF9, P4HTM, MYC, SGMS1, UPF1, KLK6, SMC5, NUP85, SPATA22, BUB1B, WNT1, MGARP, PRDX3, LMAN1, NRP1, MMAA, IL1RAPL1, TPCN1, TRIM27, JUN, PSMD11, BCL2, PAK5, LIPT2, BMP7, FAM89B, GNB3, TUBB2B, NUB1, TRPV2, CALM3, SPPL3, NSD1, OR4D9, ST6GALNAC6, EIF4A3, CXCR1, PARD6G, KNCN, DUSP15, KCNJ14, NR1H3, CDKL5, TBL3, UBA5, ERI2, TCF7L1, IGF1R, GRM4, PPIP5K1, APCS, HDAC7, SLC30A1, DESI1, SCN4A, TAF1L, RBFA, SEMA7A, TRIM11, RANBP6, TEC, ADCYAP1R1, USP49, WWTR1, NPM1, CHEK2, NEDD9, DQX1, MAPKAPK2, MCU, STRADB, PLK1, PDHA2, DYNC1I2, FGFRL1, FOXC1, DMP1, RACGAP1, INS, CAV3, PIP4P2, CLASP1, SERPINB10, SYT3, INSL3, ZDHHC15, TULP3, NAA10, RNASE7, NR6A1, SIRT5, ACTN4, PSMD14, INTS4, TFR2, PSAPL1, CASP9, PFDN1, IL10, NMT2, VPS33B, SOX12, PLCE1, CTSK, VCP, FLT3, PACS1, ERN1, MYORG, CD55, MED13L, MYPOP, SDCBP, FAP, APOE, ANGPT2, KIF26B, STK11, DRD3, KLC3, FOXJ1, PBX1, S100A8, NLRP2, LEP, DRD2, CTR9, RAD9B, PTEN, DSTYK, PSMC2, RYR3, PER2, PTPN1, TBC1D13, IRF1, CDH15, ALDOB, POLR2F, DMD, WNT5A, GABRB3, AKR1C1, DEFA3, SLC25A31, BASP1, JAK2, TIMP2, BAG4, HMX3, SGF29, TLR6, ITGA4, ZACN, POU4F2, BCL10, GABRB1, CCN1, ADAM8, DCTN4, SEC24B, SUPV3L1, ASGR1, ADRB2, OFD1, AXL, CCDC38, CNGB1, SOX9, IFNB1, IL6, HHIP, HTR2A, SLC32A1, S100A9, CREB3, STX4, USH2A, PSMB7, MTPAP, IGSF9B, INHBA, EEFSEC, AGO1, AGO3, DHRS4, B4GALT5, SLC25A19, ARL3, EIF5B, DSP, ZNF658, ANXA1, INPP5K, PDGFB, ADCY2, MBD1, MRPL23, KPNB1, CCR10, SLC39A5, ZNF703, GNG4, CHAT, TGFB3, NAA40, NPC2, MAN1A1, INPP5J, ADAM20, OGT, SLC2A13, TET3, CHRD, CDT1, GALNT17, EIF2S1, POLA1, ERO1A, AWAT1, YIF1A, PSMC3, ENY2, H4C6, ST8SIA3, RFTN1, NTF4, FZD3, FHOD1, TNNT3, PRKDC, KAT6A, KRTAP5-9, KCNT2, HYOU1, AHCYL1, NAALAD2, STX17, SF3B2, BAMBI, CLTC, MOAP1, NAGA, TNFRSF10B, SLC11A2, FCN2, TREM1, OR2T4, RBPMS, IL19, ITIH2, ATP2C1, ABCA7, DET1, AK2, TPM1, CDK20, TGFB1, SOD1, HSD17B12, PSMC4, CABP1, RPL28, PIAS1, PDLIM5, TAT, MRPS10, RFX6, PCYOX1L, PITX2, PTPN5, ARHGAP18, ATP1A3, PIP5K1A, PRKAG1, MAP4K1, RPS27A, PROX1, SSX2IP, SERPINH1, KCNMB4, PIP5K1C, SLC6A2, KLF4, IPO5, SLC16A13, AVIL, USP10, OGFOD2, CDK1, CPOX, DDIT3, PSEN1, CHRFAM7A, WNT7A, HADH, ATG2B, GPR84, CYFIP2, TRIM5, SLC35F6, PSMD3, PML, TNFSF12, TBXT, RAC3, CCL19, FXR2, LCAT, PANX1, TOPORS, HLA-C, ASCL1, SCAMP1, HOXB2, SERPINB12, OR2A1, GSTM2, RGS6, PCDHB16, EPHB1, HMGB1, PON1, SLC12A7, SYT14, MTX2, SLC5A8, ANKRD1, NR2E1, ZBTB16, SYT5, CDH2, BBS2, KIF9, ST8SIA6, OSBP2, URI1, NSMCE2, NR1D1, MCM8, UBA52, SWAP70, SERPINA4, RINT1, CYP2E1, ALG2, SLIT1, OSGIN1, H2BC5, PITX1, LBX1, CRY2, PTBP2, THY1, PFKM, MKKS, CLDN1, PSMB1, SSH1, MYZAP, TUBGCP5, FOXF1, HLA-DQB1, TGFBR1, UCP2, GADD45GIP1, ST6GALNAC5, GGTA1, BUB3, CD28, PAFAH1B1, PSKH1, DMAP1, ZW10, A2M, RGL2, GPRC5B, CELSR1, KISS1R, TSPAN2, SAMSN1, TRPV4, PRKCD, MRPL21, KCNV1, WNT4, NRBF2, NPY1R, ENPP4, WDR77, NPSR1, BAIAP2, RPS3, TNRC6C, LIG4, RNASEL, HOXB3, RDX, DIABLO, NCEH1, PSME2, SHH, SRPRB, GPAM, CDH13, CLK1, HS3ST3B1, KRTAP10-7, PDPK1, RFWD3, MCM4, ATOH8, SYTL4, RAB3GAP1, PINK1, SDC1, SLC1A2, TXNDC17, RND1, SLC66A1, SLC38A2, UMPS, SYCP1, FSTL3, HVCN1, MRPL39, S100A11, NR0B1, IL2, SPINK14, IMPDH2, PABPC4, RPL37A, SUSD4, UBE2K, PFKL, OSBP, OXER1, CASP2, ASB6, SIGMAR1, FLOT1, VCPKMT, FKBP6, INSIG1, IL23A, AURKB, BDNF, HLA-DRA, NODAL, CENPM, ABCA1, GDF2, FAM114A1, ITIH1, CALM1, PKD2, GPR4, ADM, DHX16, PTGES, KCNA3, APOBEC1, POLR2H, IRF7, CPAP, WDR35, TNFRSF10A, AP1G1, SNX1, RPS24, HLA-A, GABPA, FLT4, GTF2H3, CYLD, PPARG, DNA2, H1-5, NOTCH2, RAB15, SSTR1, MAFF, MED12, H3-3B, UBE2D3, RXRA, PSMC1, TXNRD3, HNRNPM, PSMD10, JAM3, CIMAP3, LNX1, CANX, SLFN14, CCDC126, INPP1, HTR1B, KCNU1, RNF144A, PIWIL2, SDHAF3, SYVN1, FKBP1A, ADAM12, PSME1, CITED1, H4C8, MACF1, ARHGAP17, RPL32, NOX1, IL16, TLR9, BTG2, MDFI, DCN, MAP4, ACP3, KIRREL1, PCDHGA10, PA2G4, VIL1, UGT1A6, CAMSAP3, SRD5A1, CDK2, HIBADH, FGF17, CCL7, SLC34A1, H3C3, POLR2G, KBTBD11, RPSA, FURIN, FHL5, RPS6KB1, SLC26A11, GRXCR1, AKT2, MAP3K12, PGAM1, CNOT6L, HOMER3, SEC16A, CCNB1, RPL36A, CDK16, MBD2, GPER1, MAP3K14, MAPK14, SPTBN1, CCNA2, STAM, SRPK2, ARHGAP31, RAB3A, PI4KA, ING5, SMAD1, C5AR2, CREBBP, CDYL, IL7R, HTRA1, RORB, DPYSL5, GLI1, NFKBIA, TSG101, L1CAM, ASCL5, ACTN3, ATP12A, CACNA2D3, SRP72, OR2D2, MGAT5B, ITGB1, MFN1, SMAGP, RILPL2, EIF4EBP1, CXCR3, SIRT6, RHAG, PPARGC1A, ATP6V1C2, NKX3-1, NOD1, FGR, CRADD, IRS1, DVL2, CIDEB, IDUA, ERG28, ARHGEF40, PIN1, PPP2CA, DLL3, LMBRD1, OR4D6, ITGB1BP1, CPT1A, LAMB2, DCAF13, NCKIPSD, DIAPH2, ATXN7, HOMER1, SREBF1, DYNLL1, KIF18B, SYT6, CEBPZ, RAD51D, TLR5, AASS, RAB27A, VTCN1, UNC13A, BHMT, LEF1, BBC3, UQCC3, SLC25A4, MBL2, FABP7, FGF13, GRIN2B, HPS4, AKAP14, SLURP1, UTP15, AKAP8L, ATP4B, USP2, RSPO1, ARF1, GRM6, WT1, IRAK3, RAD9A, FOLR1, GPC1, MAN2B2, MDH1B, SERPINF1, HIPK4, NUP160, BMP10, AMPD3, TOP1, TAC1, ITGA3, ADA, AADAT, RELN, LMO4, MAFB, GRIN3A, PLD6, ADCYAP1, CATSPERB, IGF2BP3, DNM2, IL3RA, EDN1, SETD3, IFT46, TRIM14, VHL, FGFR4, PKD1, PTGS2, CYTH4
Column: pone.0200003.s006.txt--Unnamed_100

Genes (1365): PSMC5, GDF15, CDK5RAP2, RBMX, HSD3B1, APOBEC1, ATOH1, CENPK, RNPS1, ILK, HPN, WDR45, ATG4D, SDC2, HLA-DRB5, PTPN3, KCNK4, PIGS, TEAD3, ARL6, PI4K2A, ALS2, KCNA5, TENM2, PCSK1, MRPS22, PAFAH1B1, SCG3, ST6GAL1, RPL8, RNF168, GPT, IL21, SHCBP1, ASIC3, TLX3, PIAS3, RPS3A, ISG15, KDM5A, IFI30, EMC10, GPRC5B, RPL10A, CATSPER3, CD40, HCK, PIM3, CCNB1, TERF2, UBA2, PRKAR1A, MARK2, PKLR, TBX3, CD2, TUSC3, BOD1L2, NEFH, SNX4, CLASP1, MAFA, PRLR, NRXN1, ID2, RGS2, NR4A2, GABBR1, SLC26A2, ANO7, PLEKHG7, CDK5R2, KRAS, MDH1, ALB, COLGALT1, CPNE3, CCL3, CDK5R1, SELENON, TNFSF14, NAT14, H4C2, CEBPB, FGF4, DBF4B, TRIM56, AGO4, ADGRL3, MAPK1, KIF4A, SLC4A8, ATP6V0E1, EIF2AK3, NPRL2, CNIH4, ZNF681, ZNF337, VEGFA, ADRB2, SYNGR1, MRPL40, ATP2A2, NUDC, RPA4, CNGA2, PSMC4, PID1, PCDHGA1, KCNB1, SLC30A7, PAG1, PLA2G4A, RPS27A, LARS1, TRIM8, PI4K2B, HSP90AA1, SLC8A3, TRPC4AP, GDF6, PCM1, GSK3B, SVIP, OAS2, HRG, POLQ, FGF9, PIK3R1, ZNF207, CDK6, COG7, DEFB135, CTSS, VIM, PTK2B, NPC1, KCTD7, OPN1MW2, INIP, STX17, NPNT, CHP2, STX4, PPP1R3D, GUCY2D, SREBF1, LDAH, LATS1, SNAI2, ACADSB, SLCO1C1, CDK2, CXCR3, SLC33A1, RAPGEF3, IL4R, ATIC, ARPP19, SPOP, PKD2, UBE2G1, TLR8, DDC, WWTR1, DICER1, CCN2, SRGAP1, XRCC2, ICAM1, FOLR1, NGRN, MSTN, FGFR3, SOS1, PLAGL2, HOATZ, FCGR1A, SLAMF1, RGCC, CXXC5, MAGI2, ACOT8, LENG9, PNCK, RCC1, MTHFR, RETSAT, IMPA1, CLP1, DLG3, RP1, NEUROD1, AVPR2, FOXC1, HSPA5, TBX21, POFUT1, CD1A, RALB, CARNS1, RRAGA, PHOSPHO2, RRP9, PSMB7, CXCR2, VIL1, ABCA12, WDPCP, DSCAM, BRSK1, RET, CRTC2, HAP1, PRKAA1, SLC6A20, RIPK2, APP, FADD, H3C4, TWIST2, CAMK2N2, PPARD, SSR1, SLC17A7, IL18, ZNF830, ACTN4, GUK1, DNM1L, NUAK1, SMC3, KIF3B, ELF1, TNPO1, MICALL2, ATP6V1C2, USP16, PPIF, COA6, RRN3, IPO5, SYT1, ADRA2B, RAMP3, CNOT8, DDIT4, GLI1, ALPI, PRKCD, TGFA, NFKBIE, PTPN11, MSH2, F2R, MORC1, MZT1, PSMA7, RBM10, NUP42, GADD45B, MDK, FUT8, NTRK2, KIT, SLC25A26, HAX1, SAR1A, CHD7, PHOX2B, RARG, MAP2K2, JAM3, STAT5B, NSF, PSAP, XRCC1, XIRP2, PCTP, CA2, SIRT1, HJV, DNAL4, ABCA5, PIGG, MAP6, TGFB1, DDX6, ADCY5, MED12, MAP3K4, HAVCR2, NFKB2, SLC17A6, ITGA3, CD46, RNF20, CYP3A43, PKM, GTF2B, RPL13A, NUP85, MSRA, RPS18, CNTN4, SEMA4B, TRAF4, UBE2J2, COLEC12, FAF1, CRIPT, CTNNA1, NDUFAB1, APPL1, IL1B, MAP3K10, BPNT2, UQCC1, MANBA, FZD1, ASPH, TGM3, UQCRC2, PLK3, EFNB3, NSMCE4A, TMEM102, FGF7, RPGR, PPARG, PPHLN1, MEOX1, SPATA7, PALM, MAPK10, SPHK1, RXRA, RIGI, SUPT20H, DAG1, HLA-A, MYOG, TWSG1, CAV1, CLEC7A, GHSR, ENSA, CREB3, CHMP5, IDH3A, REST, TUBG1, RIMS2, FAM9C, FA2H, BMP7, SMG5, NLGN1, GDAP1, CALM1, TAS1R2, GPC1, SLC18A1, MAPKAPK3, PKD1, ARHGEF15, BAG2, GPC2, AP2S1, SLC17A8, CDKN2C, SLC11A2, SEMA5A, SPG7, PIGC, HES1, SNUPN, CUL1, DRC7, KDM5B, KCNIP1, MLN, TXN2, VPS25, NOL3, FLRT3, LHX9, STAT5A, PAFAH1B2, APOA1, FAM110B, UGT1A5, PDCD6, MAP3K8, EEF1E1, NPY5R, RBX1, ATPAF1, MMP24, SLC16A13, DNAJA3, FCHO2, PLA2G6, SDHAF4, BHMT2, UBL4A, CABIN1, A4GALT, NUMB, S100B, MRAP2, CUL3, OR10Q1, CBLB, PEA15, SPG11, ITGA4, ZFPM1, WNT10B, TNFRSF10A, BOC, AHI1, FOXA1, ABL1, LAMTOR3, WIPF1, STX7, EIF4E, SMAD3, KCNC2, LTA, PTGS2, BMP4, BAG5, CENPI, MTMR3, MBD4, S100A9, F11R, TP53INP2, AP3S1, ENO2, PLXND1, HK1, PIK3CA, DHCR24, EXT1, ACSL4, NDUFB9, FGFR2, SYTL3, LPIN1, KCNJ10, TAL1, PRDM14, PSMD7, GAS6, PARD6B, CSTF1, NUP43, ELMOD1, TMEM9B, KRTAP21-3, COMP, ATP5F1C, DYNC1H1, RELN, FLOT1, NHLH1, SLC26A1, TPX2, NR1H4, IFT52, GPD2, BASP1, NOX4, AP4S1, CNOT11, CACNA2D1, NOS1AP, AHR, LDLR, PSIP1, CALCA, RAD23B, SF3A2, CACNA1D, SCARB1, GPLD1, MID1, LBP, CUX2, PSMB5, VN1R4, KCNJ15, IMMP1L, PCGF2, TCN1, CETN1, TTPA, SLC35B1, TEC, RANGAP1, EPC1, UGDH, FLACC1, TPGS1, NOX1, SSTR3, NMNAT3, EREG, PGLYRP3, TRIM54, CDK9, OPHN1, NCOR2, AGXT2, S100A8, PPP1CA, LIF, VPS26A, PSMD14, SPATA18, USP9Y, CLEC3B, AIMP2, TGFB3, PPT1, ISCU, RAD1, DRD4, EPX, TBX18, PKMYT1, TERT, ADD1, RBP4, TNRC18, SH2B1, LTBP1, CFTR, SMURF2, ZPBP2, POTEI, PRAM1, CLEC10A, CPLANE1, SEC24C, IL6, PDCD5, RAC1, TIMP3, HM13, FZD2, CCL4, GPHA2, EYA1, VTI1A, TTN, PLA2G4F, UBE4B, JAG1, GRK5, RPS17, MTUS1, PRCC, MTMR8, PTGES2, RNASEH2C, ACTG2, USP27X, SLC26A4, RPA1, F3, TESPA1, PDE3A, ADAM12, BRCA1, H3C8, FNDC3A, ETF1, TTK, TFAP2E, RARA, RGS14, CDC42, SRF, MORC3, ASB7, PPP2R3C, GPR149, PHB1, SCN4A, LTBP4, BAD, OR2T12, NR4A3, LILRB2, CDK4, ARID4A, FNIP2, ALDH3B2, CGREF1, VWA2, APOBEC3F, GTF2F2, VAX2, RHOQ, NDUFA9, GTF3C4, DNAH5, MISP, CCDC14, IQGAP1, TMEM203, WNT7A, HMGB2, TCHP, GEMIN6, APOA4, CCT7, PPP1R15A, YWHAQ, BRD4, EOMES, AGBL2, GOLGA2, HIF1A, TREX1, FOXJ1, VILL, CHPT1, COL27A1, UST, TBX1, CD24, WDFY4, TRMT9B, CAV3, MYF5, S100A12, IL1R1, EPGN, OR10A2, KL, TFDP1, TOB2, ADAMTS8, BMP15, BRAP, ARHGAP6, SUMO1, BCL6, TINF2, TRPV5, EDARADD, PRLHR, SIX1, STK38L, GALNT6, CCNA1, SLC8A2, PTGER2, EML1, H4C4, ITGB1BP1, UXS1, PTPN5, PTPN1, CACNB2, CALM2, CDK13, NOD1, PTPN22, GRM6, SEMA3A, SOD1, TRAPPC5, PINK1, ZFAND5, TSEN15, MRPS11, CDKN2B, EEF1D, GJC1, SET, PSEN1, TSC1, RCOR2, CARD8, HYAL1, KIF19, MOB1B, RHOC, KCNJ6, SNAP25, LY96, MOGAT1, HMBOX1, OR2T11, HAS2, PLA2G2D, TET3, ENTPD2, MTRR, LAG3, TANC1, IFNA5, NIPAL2, BMP10, IFNB1, RAD9B, HRAS, MCM4, SLC4A11, ILDR2, PNPT1, PTH2R, GALNT16, HSPA6, RAB40B, ITGA8, GNAI1, LRRTM1, FER, NODAL, BBC3, SYNJ2BP, DENND1B, EIF4A3, IL15, ECT2, IGF1, PLXNA2, B4GALT6, PIK3R6, CBL, PRAMEF17, RNF31, CHRDL1, PRKCE, PSMB4, SMAD7, SEMA4A, SOX9, FIGLA, TGFB2, ZMAT3, CLEC4D, CTSB, OTUB1, ABCA1, NCOA3, SATB1, ATF4, EXOSC10, CAMK2A, RRAGB, OR4D11, PEMT, FLT1, FGF19, PANK1, RGN, HGS, MEGF9, ERN1, HOXA2, GPR37, INA, CDK5, METAP1, POLR1B, FANCF, PSMC3, IL20, GNE, TMEM106B, RPS25, NR1H3, NKX3-1, RPS7, EPHX2, SIM2, LLGL1, SETD6, CCDC91, DDX5, HEMK2, CST11, OMA1, STK11, CACNG1, DVL3, DLST, PIN1, DDX3X, PANK3, TLR3, AANAT, TMEM43, CNGA3, CDC45, ASS1, PTCH1, ALDH1L2, NRG2, IFNW1, BDKRB2, RITA1, CCR6, H4C1, MITF, SEC61B, DYNLRB1, ARHGEF1, TTC7B, GPR119, CSNK1D, GDF7, PSMD8, NDUFA12, CLU, TNFAIP3, ID1, CTTN, NPEPPS, PGM2, CATSPERD, CTNS, CHRNE, PEX3, ERCC4, SLC34A1, RHOA, TNFRSF1A, KCNQ3, HSPA1B, EPAS1, MEF2C, GDE1, NAIP, ADORA1, LEF1, CDK1, RAB13, TIPE2, KCTD9, PLD6, KCNH1, CASP8, PRDM6, LCE3B, TRPC3, SMYD2, CAD, TMEM204, TMOD3, AMBP, IGFBP1, WNT16, OTUD5, SPIRE1, PCSK6, OMD, RIDA, SLC24A2, SOX17, SDC1, TGFB1I1, LRRK2, UBB, PDCD6IP, SLC2A8, IQGAP2, GPX1, EZR, ATP4B, BCAT2, GPC3, NDUFS3, RNF5, NDC80, ID4, RAPGEF4, KLC1, PCK1, IL1RAPL2, NRXN2, RBM14, MIDN, TCIRG1, SCG5, RAP1A, CCDC146, ABCD3, TUBA1A, VARS1, PYDC1, TMC1, MYO1C, PIK3C2A, SMO, NOD2, ESR2, LDHC, DTWD2, OR5M3, TIRAP, TPCN2, S100A6, LIG3, MYO5A, ARHGAP18, IL23R, AEBP1, AKAP8L, NDUFA6, ETFDH, SPTBN4, MVP, MUTYH, FZD7, ATP5F1D, SHQ1, FADS3, H2BC12, MYPOP, IGF2, TAF9, EIF2B5, CD47, GNB1, AP1M2, CD4, ARNT2, MCM5, SEC61A2, NBN, DKK1, CACNA1E, PARD6G, PLIN5, RPS15A, FCN3, ETFA, ITPR2, INPP5J, SLC38A10, PDCL, EPHA5, SYT9, SLC25A2, WFDC12, PHB2, LGI4, ACSL3, POU2F2, CCK, APC2, GSTA2, HELQ, FGF21, GML, TNFRSF11B, CENPL, SLC5A3, NOS1, HSP90B1, CATSPERG, CLPX, GPR84, JPH2, RACGAP1, CNPY3, SLC24A5, LHCGR, NUP155, SLC7A6, COXFA4, WFIKKN1, ADCY7, TEK, CARMIL1, CSNK2A2, EEF2, RELA, CCR1, UNC13D, PRKACA, CDC23, HEXB, ARHGEF16, CD14, CLIC5, RPL7, ULK1, MELK, IL4, ANKRD27, BTC, FLRT1, SLC5A10, PIGN, ANXA1, APBA1, UNC119, AP2A2, ATP1B1, CC2D2A, NTSR1, ZDHHC13, MED14, MFAP4, MACROH2A1, TBPL1, AXL, NUP107, USP1, SOCS7, OR2T34, MAPK8IP1, DIAPH1, SH2D3C, SMTNL1, SENP5, HTT, BMPR1A, ACTG1, SCNN1B, G3BP1, IRAK1, E2F1, KATNA1, PIP5K1C, S100A3, NDUFA13, NR1D1, PDE2A, CLASP2, NTRK3, NSMCE2, IMP3, SLC44A4, GRIA4, AKR1B10, TBX6, GATA2, KMT2E, ACADL, NDST3, MBD2, IL6R, TBK1, DAPK1, INPP4B, BPTF, DHFR, AKT2, LIN28A, MYO1E, MPL, KCNK7, BCAS3, LRTOMT, DUSP26, NPY2R, OXSR1, XRCC4, ADA2, APOL2, PML, ATP5MGL, PSMB2, UBE2J1, FGFR1, VCL, DDX60, BCL6B, STK4, BAK1, HDAC9, UCN, APC, OLFM1, IFNG, TMEM67, ITGA5, CNTF, UBR5, SEMA4F, CHDH, MAN1C1, ITGA7, TNFSF4, NIBAN1, SKIL, SIPA1, IRS1, TNF, TICAM1, HLA-E, BUB3, OSCP1, BHMT, TYW1B, POU3F2, ITPR3, CD3E, C5AR1, SSR3, KCNQ1, ADAMTS5, LIAS, DZIP1L, SERINC2, LRP5, NAIF1, ATP5PF, FES, OR3A1, ERBIN, DDHD2, SLC6A19, FABP1, UGT1A3, OSGEP, SLC6A2, MAX, AURKAIP1, REN, OAS1, BAG3, SNF8, PATL2, PSME1, PROX1, UCHL1, OR2A4, CLIC1, ALPG, PTCD2, CPXM2, CLN3, DRD2, TBC1D7, PLCB3, OXT, BMPR2, PABPC1, NHEJ1, EDNRA, MAPKAPK5, DAB2IP, CASP1, PDPK1, KLK14, PDX1, SLC25A3, SLC7A10, RAB34, GNGT2, AQP3, SUV39H2, MLXIPL, ECHS1, FCER1G, IL17F, SCN1B, VEGFB, ITGB7, CYP19A1, RPA2, SLC27A5, FGB, KLHL27, COL5A3, PLXNB1, GRM1, APOE, GNG2, H4C6, HNRNPA0, CR2, SLC2A1, DLG1, GRIN2B, COMMD1, RPS4Y1, JUP, ADGRB1, IL17A, CLOCK, IL3RA, FXYD1, LIM2, IFNAR1, MNAT1, FNIP1, IKBKG, RFLNA, RNASE10, SATB2, HSD17B6, ATP12A, MSX2, SNX5, FOXC2, RAP2B, NDUFB3, ACP5, PPP2R2C, APOD, QKI, WFIKKN2, SLC9A1, SLC5A2, DAPK2, GHRL, C1QBP, SOX2, HFE, BCL2L1, REP15, DTL, GATA1, FFAR3, GPER1, RBM8A, MYDGF, CREB3L4, CRB2, BTBD3, KCTD17, KMT2A, PLA2G1B, MT1A, ATM, NTAN1, UHRF1, KPNA1, TLK1, OR8K5, LAT, GNAI3, DRD1, EIF4EBP3, SKI, HMGCR, TMEM115, KIDINS220, XRCC6, ITGA9, SLC39A10, CXCR4, TUBE1, SH2D1B, MPZL2, CR1, LEPR, FARP1, PSMA5, CISH, PTGR2, FRAT1, FGR, SGMS2, EEF1A2, CCNT1, MECP2, H2BC9, SUPT7L, EVL, SNX6, TNFAIP6, SETX, LGALS3, ACVR1B, RNF40, TOP2A, SRC, HACD3, ITGB3BP, CEBPA, AIF1, CHD4, TYRO3, TCAP, RICTOR, CD1D, CHI3L1, MAP3K7, DTX2, JMJD6, GRHL2, DDB2, PRKCA, SLC35A1, WBP2, ZSCAN4, PDE6H, UBASH3B, CRYAA, TOMM7, DDRGK1, DYDC2, HYAL2, KIF14, CRNKL1, RAB8A, LCN1, PFKL, PRKCZ, TIGAR, EP400, CDX4, SYNDIG1, FN1, PLK2, CCDC40, TOR1A, RPS2, GHRH, PPM1F, TIMM17A, CBLL1, PHACTR4, H2BC21, TFAP4, CAST, NAPEPLD, XPO6, DDIT3, GNA11, OGT, MGST2, PLCG2, H4C12, S100A10, ARF1, HOXD9, TRIM5, AFAP1L2, PODN, PPIH, LOXL3, CCL2, VAPA, GET3, MAEL, PTAFR, MYOD1, ADAM22, CD38, EFTUD2, PPM1B, POLR3A, P2RX4, CRHR1, DACT1, NFIC, SON, PLCB1, KCNMA1, ZPR1
Column: pone.0200003.s006.txt--Unnamed_101

Paper: PMC6049916 (part 37 of 145)
